Paper: PMC12588975
Source: Rummagene, which extracts columns of genes from supplementary tables. Genes are given as human symbols even where the study used another organism, and not in the table's order.

Column: Table1.xls-A_Human_MitoCarta3_0-Symbol
Genes (1133): AADAT, AARS2, AASS, ABAT, ABCA9, ABCB10, ABCB6, ABCB7, ABCB8, ABCD1, ABCD2, ABCD3, ABHD10, ABHD11, ACAA1, ACAA2, ACACA, ACACB, ACAD10, ACAD11, ACAD8, ACAD9, ACADL, ACADM, ACADS, ACADSB, ACADVL, ACAT1, ACCS, ACLY, ACO2, ACOD1, ACOT11, ACOT13, ACOT2, ACOT7, ACOT9, ACP6, ACSF2, ACSF3, ACSL1, ACSL6, ACSM1, ACSM2A, ACSM2B, ACSM3, ACSM4, ACSM5, ACSS1, ACSS3, ADCK1, ADCK2, ADCK5, ADCY10, ADHFE1, AFG1L, AFG3L2, AGK, AGMAT, AGPAT4, AGPAT5, AGXT, AGXT2, AHCYL1, AIFM1, AIFM2, AIFM3, AK2, AK3, AK4, AKAP1, AKAP10, AKR1B10, AKR7A2, ALAS1, ALAS2, ALDH18A1, ALDH1B1, ALDH1L1, ALDH1L2, ALDH2, ALDH3A2, ALDH4A1, ALDH5A1, ALDH6A1, ALDH7A1, ALDH9A1, ALKBH1, ALKBH7, AMACR, AMT, ANGEL2, ANTKMT, APEX1, APOO, APOOL, ARF5, ARG2, ARL2, ARMC10, ARMCX1, ARMCX2, ARMCX3, ARMCX6, ASPNAT, ATAD1, ATAD3A, ATAD3B, ATP23, ATP5F1A, ATP5F1B, ATP5F1C, ATP5F1D, ATP5F1E, ATP5IF1, ATP5MC1, ATP5MC2, ATP5MC3, ATP5ME, ATP5MF, ATP5MF-PTCD1, ATP5MG, ATP5MJ, ATP5MK, ATP5PB, ATP5PD, ATP5PF, ATP5PO, ATPAF1, ATPAF2, ATPSCKMT, AUH, AURKAIP1, BAD, BAK1, BAX, BBC3, BCAT2, BCKDHA, BCKDHB, BCKDK, BCL2, BCL2A1, BCL2L1, BCL2L10, BCL2L11, BCL2L13, BCL2L2, BCO2, BCS1L, BDH1, BID, BIK, BLOC1S1, BNIP3, BNIP3L, BOK, BOLA1, BOLA3, BPHL, C15orf61, C1QBP, C2orf69, C5orf63, C6orf136, C8orf82, CA5A, CA5B, CARS2, CASP3, CASP8, CASP9, CAT, CBR3, CBR4, CCDC127, CCDC51, CCDC90B, CDK5RAP1, CEP89, CHCHD1, CHCHD10, CHCHD2, CHCHD3, CHCHD4, CHCHD5, CHCHD6, CHCHD7, CHDH, CHPT1, CISD1, CISD3, CKMT1A, CKMT1B, CKMT2, CLPB, CLPP, CLPX, CLYBL, CMC1, CMC2, CMC4, CMPK2, COA1, COA3, COA4, COA5, COA6, COA7, COA8, COASY, COMT, COMTD1, COQ10A, COQ10B, COQ2, COQ3, COQ4, COQ5, COQ6, COQ7, COQ8A, COQ8B, COQ9, COX10, COX11, COX14, COX15, COX16, COX17, COX18, COX19, COX20, COX4I1, COX4I2, COX5A, COX5B, COX6A1, COX6A2, COX6B1, COX6B2, COX6C, COX7A1, COX7A2, COX7A2L, COX7B, COX7B2, COX7C, COX8A, COX8C, COXFA4, COXFA4L3, CPOX, CPS1, CPT1A, CPT1B, CPT1C, CPT2, CRAT, CRLS1, CROT, CRY1, CRYZ, CS, CSKMT, CYB5B, CYB5R3, CYC1, CYCS, CYP11A1, CYP11B1, CYP11B2, CYP24A1, CYP27A1, CYP27B1, D2HGDH, DAP3, DARS2, DBI, DBT, DCAKD, DCXR, DDX28, DECR1, DELE1, DGLUCY, DGUOK, DHODH, DHRS1, DHRS2, DHRS4, DHRS7B, DHTKD1, DHX30, DIABLO, DLAT, DLD, DLST, DMAC1, DMAC2, DMAC2L, DMGDH, DMPK, DNA2, DNAJA3, DNAJC11, DNAJC15, DNAJC19, DNAJC28, DNAJC30, DNAJC4, DNLZ, DNM1L, DTYMK, DUS2, DUT, EARS2, ECH1, ECHDC1, ECHDC2, ECHDC3, ECHS1, ECI1, ECI2, ECSIT, EFHD1, EHHADH, ELAC2, ENDOG, EPHX2, ERAL1, ETFA, ETFB, ETFBKMT, ETFDH, ETFRF1, ETHE1, EXD2, EXOG, FABP1, FAHD1, FAHD2A, FAM162A, FAM185A, FARS2, FASN, FASTK, FASTKD1, FASTKD2, FASTKD3, FASTKD4, FASTKD5, FBXL4, FDPS, FDX1, FDX2, FDXR, FECH, FH, FHIT, FIS1, FKBP10, FKBP8, FLAD1, FMC1, FOXRED1, FPGS, FTH1, FTMT, FUNDC1, FUNDC2, FXN, GADD45GIP1, GARS1, GATB, GATC, GATD3, GATM, GCAT, GCDH, GCSH, GDAP1, GFER, GFM1, GFM2, GHITM, GLDC, GLOD4, GLRX2, GLRX5, GLS, GLS2, GLUD1, GLUD2, GLYAT, GLYCTK, GOLPH3, GOT2, GPAM, GPAT2, GPD2, GPT2, GPX1, GPX4, GRHPR, GRPEL1, GRPEL2, GRSF1, GSR, GSTK1, GSTZ1, GTPBP10, GTPBP3, GTPBP6, GUF1, GUK1, HADH, HADHA, HADHB, HAGH, HAO2, HARS2, HCCS, HDHD3, HDHD5, HEBP1, HEMK1, HIBADH, HIBCH, HIGD1A, HIGD2A, HINT1, HINT2, HINT3, HMGCL, HMGCS2, HOGA1, HPDL, HSCB, HSD17B10, HSD17B4, HSD17B8, HSDL1, HSDL2, HSPA9, HSPD1, HSPE1, HTATIP2, HTD2, HTRA2, IARS2, IBA57, IDE, IDH2, IDH3A, IDH3B, IDH3G, IDI1, IFI27, IMMP1L, IMMP2L, IMMT, ISCA1, ISCA2, ISCU, ISOC2, IVD, KARS1, KGD4, KMO, KYAT3, L2HGDH, LACTB, LACTB2, LAP3, LARS2, LDHAL6B, LDHB, LDHD, LETM1, LETM2, LETMD1, LIAS, LIG3, LIPT1, LIPT2, LONP1, LRPPRC, LYPLA1, LYPLAL1, LYRM1, LYRM2, LYRM4, LYRM7, LYRM9, MACROD1, MAIP1, MALSU1, MAOA, MAOB, MARCHF5, MARS2, MAVS, MCAT, MCCC1, MCCC2, MCCD1, MCEE, MCL1, MCRIP2, MCU, MCUB, MCUR1, MDH2, ME2, ME3, MECR, METAP1D, METTL15, METTL17, METTL4, METTL5, METTL8, MFF, MFN1, MFN2, MGARP, MGME1, MGST1, MGST3, MICOS10, MICOS13, MICU1, MICU2, MICU3, MIEF1, MIEF2, MIGA1, MIGA2, MIMS1, MIMS2, MIPEP, MISO1, MIX23, MLYCD, MMAA, MMAB, MMADHC, MMUT, MOCS1, MPC1, MPC1L, MPC2, MPST, MPV17, MPV17L, MPV17L2, MRM1, MRM2, MRM3, MRPL1, MRPL10, MRPL11, MRPL12, MRPL13, MRPL14, MRPL15, MRPL16, MRPL17, MRPL18, MRPL19, MRPL2, MRPL20, MRPL21, MRPL22, MRPL23, MRPL24, MRPL27, MRPL28, MRPL3, MRPL30, MRPL32, MRPL33, MRPL34, MRPL35, MRPL36, MRPL37, MRPL38, MRPL39, MRPL4, MRPL40, MRPL41, MRPL42, MRPL43, MRPL44, MRPL45, MRPL46, MRPL47, MRPL48, MRPL49, MRPL50, MRPL51, MRPL52, MRPL53, MRPL54, MRPL55, MRPL57, MRPL58, MRPL9, MRPS10, MRPS11, MRPS12, MRPS14, MRPS15, MRPS16, MRPS17, MRPS18A, MRPS18B, MRPS18C, MRPS2, MRPS21, MRPS22, MRPS23, MRPS24, MRPS25, MRPS26, MRPS27, MRPS28, MRPS30, MRPS31, MRPS33, MRPS34, MRPS35, MRPS5, MRPS6, MRPS7, MRPS9, MRRF, MRS2, MSRA, MSRB2, MSRB3, MT-ATP6, MT-ATP8, MT-CO1, MT-CO2, MT-CO3, MT-CYB, MT-ND1, MT-ND2, MT-ND3, MT-ND4, MT-ND4L, MT-ND5, MT-ND6, MTARC1, MTARC2, MTCH1, MTCH2, MTERF1, MTERF2, MTERF3, MTERF4, MTFMT, MTFP1, MTFR1, MTFR1L, MTFR2, MTG1, MTG2, MTHFD1L, MTHFD2, MTHFD2L, MTHFS, MTIF2, MTIF3, MTO1, MTPAP, MTRES1, MTRF1, MTRF1L, MTRFR, MTX1, MTX2, MTX3, MUL1, MUTYH, MYG1, MYO19, NADK2, NAGS, NARS2, NAXD, NAXE, NBR1, NDUFA1, NDUFA10, NDUFA11, NDUFA12, NDUFA13, NDUFA2, NDUFA3, NDUFA5, NDUFA6, NDUFA7, NDUFA8, NDUFA9, NDUFAB1, NDUFAF1, NDUFAF2, NDUFAF3, NDUFAF4, NDUFAF5, NDUFAF6, NDUFAF7, NDUFAF8, NDUFB1, NDUFB10, NDUFB11, NDUFB2, NDUFB3, NDUFB4, NDUFB5, NDUFB6, NDUFB7, NDUFB8, NDUFB9, NDUFC1, NDUFC2, NDUFS1, NDUFS2, NDUFS3, NDUFS4, NDUFS5, NDUFS6, NDUFS7, NDUFS8, NDUFV1, NDUFV2, NDUFV3, NEU4, NFS1, NFU1, NGRN, NIF3L1, NIPSNAP1, NIPSNAP2, NIPSNAP3A, NIPSNAP3B, NIT1, NIT2, NLN, NLRX1, NME3, NME4, NME6, NMNAT3, NNT, NOA1, NOCT, NRDC, NSUN2, NSUN3, NSUN4, NT5DC2, NT5DC3, NT5M, NTHL1, NUBPL, NUDT13, NUDT19, NUDT2, NUDT5, NUDT6, NUDT8, NUDT9, OAT, OCIAD1, OCIAD2, OGDH, OGDHL, OGG1, OMA1, OPA1, OPA3, OSBPL1A, OSGEPL1, OTC, OXA1L, OXCT1, OXCT2, OXLD1, OXNAD1, OXR1, OXSM, PABPC5, PAICS, PAM16, PANK2, PARK7, PARL, PARS2, PC, PCBD2, PCCA, PCCB, PCK2, PDE12, PDE2A, PDF, PDHA1, PDHA2, PDHB, PDHX, PDK1, PDK2, PDK3, PDK4, PDP1, PDP2, PDPR, PDSS1, PDSS2, PET100, PET117, PEX11B, PGAM5, PGS1, PHB1, PHB2, PHYH, PICK1, PIF1, PIGBOS1, PINK1, PISD, PITRM1, PLD6, PLGRKT, PLPBP, PLSCR3, PMAIP1, PMPCA, PMPCB, PNKD, PNPLA8, PNPO, PNPT1, POLB, POLDIP2, POLG, POLG2, POLQ, POLRMT, PPA2, PPIF, PPM1K, PPOX, PPTC7, PRDX2, PRDX3, PRDX4, PRDX5, PRDX6, PRELID1, PRELID2, PRELID3A, PRELID3B, PREPL, PRIMPOL, PRKACA, PRKN, PRODH, PRODH2, PRORP, PRSS35, PRXL2A, PTCD1, PTCD2, PTCD3, PTGES2, PTGR3, PTPMT1, PTRH1, PTRH2, PUS1, PUSL1, PXMP2, PXMP4, PYCR1, PYCR2, PYURF, QDPR, QRSL1, QTRT1, RAB24, RAB5IF, RARS2, RBFA, RCC1L, RDH13, RDH14, RECQL4, REXO2, RFK, RHOT1, RHOT2, RIDA, RMDN1, RMDN3, RMND1, RNASEH1, ROMO1, RPIA, RPUSD3, RPUSD4, RSAD1, RTL10, RTN4IP1, SAMM50, SARDH, SARS2, SCO1, SCO2, SCP2, SDHA, SDHAF1, SDHAF2, SDHAF3, SDHAF4, SDHB, SDHC, SDHD, SDR39U1, SDSL, SELENOO, SEPTIN4, SERAC1, SERHL2, SETD9, SFXN1, SFXN2, SFXN3, SFXN4, SFXN5, SHMT2, SIRT3, SIRT4, SIRT5, SLC25A1, SLC25A10, SLC25A11, SLC25A12, SLC25A13, SLC25A14, SLC25A15, SLC25A16, SLC25A18, SLC25A19, SLC25A20, SLC25A21, SLC25A22, SLC25A23, SLC25A24, SLC25A25, SLC25A26, SLC25A27, SLC25A28, SLC25A29, SLC25A3, SLC25A30, SLC25A31, SLC25A32, SLC25A33, SLC25A34, SLC25A35, SLC25A36, SLC25A37, SLC25A38, SLC25A39, SLC25A4, SLC25A40, SLC25A41, SLC25A42, SLC25A43, SLC25A44, SLC25A45, SLC25A46, SLC25A47, SLC25A48, SLC25A5, SLC25A51, SLC25A52, SLC25A53, SLC25A6, SLC30A9, SLC8B1, SLIRP, SMDT1, SMIM20, SMIM8, SNAP29, SND1, SOD1, SOD2, SPATA19, SPATA20, SPG7, SPHK2, SPHKAP, SPIRE1, SPR, SPRYD4, SPTLC2, SQOR, SSBP1, STAR, STARD7, STOM, STOML2, STX17, STYXL1, SUCLA2, SUCLG1, SUCLG2, SUGCT, SUOX, SUPV3L1, SURF1, SYNJ2BP, TACO1, TAMM41, TARS2, TCAIM, TDRKH, TEFM, TFAM, TFB1M, TFB2M, THEM4, THEM5, THG1L, THNSL1, TIMCC, TIMM10, TIMM10B, TIMM13, TIMM17A, TIMM17B, TIMM21, TIMM22, TIMM23, TIMM29, TIMM44, TIMM50, TIMM8A, TIMM8B, TIMM9, TIMMDC1, TK2, TMEM11, TMEM126A, TMEM126B, TMEM143, TMEM14C, TMEM177, TMEM186, TMEM205, TMEM65, TMEM70, TMLHE, TOMM20, TOMM20L, TOMM22, TOMM34, TOMM40, TOMM40L, TOMM5, TOMM6, TOMM7, TOMM70, TOP1MT, TOP3A, TRAP1, TRIAP1, TRIT1, TRMT1, TRMT10C, TRMT2B, TRMT5, TRMT61B, TRMU, TRNT1, TRUB2, TSFM, TSPO, TST, TSTD1, TTC19, TUFM, TWNK, TXN2, TXNRD1, TXNRD2, UCP1, UCP2, UCP3, UNG, UQCC1, UQCC2, UQCC3, UQCC4, UQCR10, UQCR11, UQCRB, UQCRC1, UQCRC2, UQCRFS1, UQCRH, UQCRQ, USP30, VARS2, VDAC1, VDAC2, VDAC3, VPS13D, VWA8, WARS2, XPNPEP3, YARS2, YBEY, YME1L1, YRDC
